Paper: PMC3845583
Source: Rummagene, which extracts columns of genes from supplementary tables. Genes are given as human symbols even where the study used another organism, and not in the table's order.

Column: cjc-32-08-419.nxml--Target
Caption: miRNAs have been found to be deregulated in HCC patients compared with healthy individuals[21] (**Table 1**)  Summary of microRNA (miRNA) deregulation in liver CSCs, HCC tissue, and HCC serum/plasma-TP53INP1Oct4c-MybCDX2, GATA6, NLKCD44ESR1PTEN, PDCD4HDAC4PGC-1α, G6PCIL-6Bcl-2, Mcl-1TNFAIP3GNAI2c-metIGF-1R, mTOR, PLK1PLK1SOX9, Mcl-1APCROCK2, EZH2MMP11, VEGF-A, SIRT7SIRT7SOX4CCND3ROCK2TGFBR1, FGF9FNDC3BIRS1, IRS2, IGF1RRhoGDIAMTSS1PDCD4TIMP3CCND1, ETS1Cyclin D1, CDK6, E2F3mTOR, c-met, CD44DDR1VMP1HDGF, β-cateninTSLC1GPC3CDC42, CDH1, PAK2, Bcl-2GaxCyclin D1PPP6CAEG-1DNMT3aERGIC3CDKN1A/p21, PTEN, AKT3, TIMP2MEKK2, Cyclin D1NIKCPEB4RASSF1AIGF-IILIFING4TLE1
Genes (30): APC, CADM1, CCND3, CD44, CPEB4, DDR1, ERGIC3, ESR1, FNDC3B, GNAI2, GPC3, HDAC4, IGF2, IL6, ING4, LIF, MTDH, MTSS1, PDCD4, PLK1, PPP6C, RASSF1, ROCK2, SIRT7, SOX4, TIMP3, TLE1, TNFAIP3, TP53INP1, VMP1
